Paper: PMC7276008
Source: Rummagene, which extracts columns of genes from supplementary tables. Genes are given as human symbols even where the study used another organism, and not in the table's order.

Column: nihpp-2020.04.03.20051706.nxml--Participant_number
Caption: Fifteen participants were enrolled within 3 days of respiratory symptom onset (Supp **Table 1**)  Viral loads in matched foam versus flocked swabs in participants with new onset respiratory symptomsp1p2p3p4p5p6p7p8p9p10p11p12p13p14p15
Genes (7): EXOSC1, EXOSC10, EXOSC2, EXOSC6, EXOSC8, EXOSC9, MRPL28
